Paper: PMC8143053
Source: Rummagene, which extracts columns of genes from supplementary tables. Genes are given as human symbols even where the study used another organism, and not in the table's order.

Column: Data_Sheet_2.xlsx-Sheet1-TAPVC-related_genes
Caption: lower methylation the methylation level in CHD from a large number of reports in **Supplementary Material 2**  Click here for additional data file
Genes (12): SEMA3D RDH10 NKX2-5 PDGFRA ANKRD1 RBP5 KDR GJA1 ACVRL1 NRP1 SGCD NODAL

Column: Data_Sheet_2.xlsx-Sheet1-TOF-related_genes
Caption: lower methylation the methylation level in CHD from a large number of reports in **Supplementary Material 2**  Click here for additional data file
Genes (51): MT-CO1 GATA5 TBX20 TBX1 GATA6 NIPBL CERS1 PTPN11 MT-CO3 NKX2-6 HAND1 CITED2 HOXA3 PAX3 HAND2 JARID2 GATA4 HEY2 KCNH2 FLT4 POPDC1 DPF3 MTHFR PLXNA2 NRP1 SNX8 IRX4 REN ZFPM2 GJA5 EDN1 CRELD1 HIRA UFD1 JAG1 VEGFA MT-CO2 RXRA NPPA TNNT2 TBX5 NKX2-5 GJA1 TNIP1 BMP4 VANGL2 CRP ID2 TBX18 RET NOTCH1

Column: Data_Sheet_2.xlsx-Sheet1-PDA-related_genes
Caption: lower methylation the methylation level in CHD from a large number of reports in **Supplementary Material 2**  Click here for additional data file
Genes (26): ACTA2 PTPN11 HYDIN KCNJ8 MYH11 CREBBP FLNA TBX5 CPVL PGF AVPR2 MTHFR TNFRSF13B GATA4 ABCC9 TFAP2B INPP5E NPPB ZEB2 TFAP2A VEGFA VANGL1 PRODH NKX2-5 FBN1 CFAP47

Column: Data_Sheet_2.xlsx-Sheet1-PA-related_genes
Caption: lower methylation the methylation level in CHD from a large number of reports in **Supplementary Material 2**  Click here for additional data file
Genes (35): PLXNA2 GDF1 HIRA STRA6 RBPJ FOXO1 KDR COMT NOTCH1 HEY2 DLL4 ADAM17 FGF10 TBX5 ANGPT2 FGD5 DVL3 PRDM1 FLT4 NOTCH2 MTHFR FANCD2 SCN5A FOXP1 BRCA2 ZFPM2 NKX2-5 VEGFA BCAR1 FGF8 HAND2 TBX1 GATA5 DOCK6 GJA1

Column: Data_Sheet_2.xlsx-Sheet1-CHD-related_genes
Caption: lower methylation the methylation level in CHD from a large number of reports in **Supplementary Material 2**  Click here for additional data file
Genes (53): NRAS ZIC2 MYH11 DGCR2 DGCR8 RRAS VEGFA ETS1 PAX3 RAF1 SOS2 RASA2 PAX1 TGFB1 COMT BMP4 SOS1 KRAS HAS2 SHOC2 PAX7 SNAI2 ESS2 PTPN11 POSTN TBX5 MSX1 LZTR1 MEIS1 PAX2 HIRA SOX9 TAB2 MAP2K1 SPRED1 WNT1 ARVCF TFAP2B DMGDH JAG1 CRELD1 DGCR6L FGF8 GATA4 SFRP2 FOXD3 NFATC1 SOX10 NKX2-5 NOS3 TBX1 CBL FOXC2

Column: Data_Sheet_2.xlsx-Sheet1-Vascular-development_related_genes
Caption: lower methylation the methylation level in CHD from a large number of reports in **Supplementary Material 2**  Click here for additional data file
Genes (74): NOX4 ROBO4 COL7A1 DLL4 ANGPTL4 NRP1 VWF CAV1 ARNT EGFL7 APOE NOS2 VNN1 PTGS2 YAP1 EPHB4 PTN ANGPT2 BMX EDN1 RAP1A HIF1A APLN PLXNA2 PTK2B PDGFB NOS3 CCN2 ARHGAP1 DNM2 AKT1 HDGF VEGFA MTR PLAUR RAC1 RASA1 RHOA CXCR3 MTHFR ATP5IF1 ANGPT1 PECAM1 IGFBP1 VAV2 KDR FGF10 FGF1 HMOX1 PLAU TIE1 FOXO1 PLXND1 TEK FGF2 CDH5 EGR1 ACE UNC5B BMPR2 THBS1 WWTR1 PRKCA MCAM MTDH F3 CXCR4 VCAM1 GIT1 GBP1 B2M TIMP1 EFNB2 KLF2

Column: Data_Sheet_2.xlsx-Sheet1-Methylation-related_genes
Caption: lower methylation the methylation level in CHD from a large number of reports in **Supplementary Material 2**  Click here for additional data file
Genes (33): ZFPM2 DNMT3B GJA5 INVS FGF2 ID2 TBX5 SMARCA4 ERBB4 MSX1 GATA4 MEF2C MTHFS NRG1 VANGL2 RUNX1 NFATC2 TBX20 NOX5 NOTCH1 PAX3 HAS2 MTHFR FGF9 HAND1 NOTCH4 FOXP1 CFC1B NR2F2 EVC2 NKX2-5 GATA6 DNMT1
